Paper: PMC12822388
Source: Rummagene, which extracts columns of genes from supplementary tables. Genes are given as human symbols even where the study used another organism, and not in the table's order.

Column: ADVS-13-e12670-s001.docx-4-Antigen
Genes (13): AR, CREM, DDX4, DMC1, GATA4, H1-6, MLH1, SOX9, STRA8, SYCP1, SYCP3, TJP1, ZBTB16
